Paper: PMC9368835
Source: Rummagene, which extracts columns of genes from supplementary tables. Genes are given as human symbols even where the study used another organism, and not in the table's order.

Column: ijms-23-08276.nxml--Gene_Symbol
Caption: efficiency-corrected method (ΔΔCt). Primer sequences and efficiencies can be found in Table 1 and **Table 2**  mRNA primers for qPCRYWHAZACTBGAPDHPDCD4PTENVMP1STAT3
Genes (7): ACTB GAPDH PDCD4 PTEN STAT3 VMP1 YWHAZ
